Paper: PMC10145811
Source: Rummagene, which extracts columns of genes from supplementary tables. Genes are given as human symbols even where the study used another organism, and not in the table's order.

Column: ijms-24-07595.nxml--Molecule
Caption: effects on MAG1 expression; however, there were no significant ethanol x treatment interactive effects (**Table 1**)  Effects of In Vivo Ethanol Exposure and Ex Vivo Interventive Treatments on Glial and Stress Molecule Expression in Frontal Lobe White Matter Slice CulturesMAG1MOGMBPPLPPDGFR-αGALCGFAPUBIQUITIN8-OHdGHNE
Genes (6): ELANE, GALC, GFAP, GPAT3, MBP, MOG
